Paper: PMC1904239
Gene lists read by software from the paper's tables and supplementary files (Rummagene). Names were converted to human gene symbols, whatever the organism studied; row order is not kept.

Column: 1476-4598-6-39.nxml--Nearby_Genes_4
Caption: developed method for the identification of regions occupied by transcription factors in living cells [**1**]  AR targets identified in this studyNearest gene is 626-kb awayQSCN6 [63, 67]LHX4 [68]CEP350ACBD6KIF1AAQP12PRKCD [51, 53]MAN2B2MRFAP1FZD9 [69]BAZ1BWBSCR28WBSCR27CLDN4 [70]Nearest gene is 197kb away [64]KIAA1217OATLHPPMUC6 [58]AP2A2SLC22A8SLC22A6CHRM1Nearest gene is 315-kb awayNearest gene is 959-kb awayTRPV1CARKLTRPV3 [60, 61]MAFGPYCR1 [36, 50]SIRT7 [71, 72]GSTT2 [62]DDTSYNGR1MAP3K7IP1CRELD2ALG12
Genes (29): SHPK, BAZ1B, QSOX1, FZD9, SLC22A6, GSTT2, MAN2B2, SYNGR1, TRPV1, PRKCD, AQP12A, AP2A2, TAB1, LHPP, ACBD6, ALG12, KIF1A, CRELD2, SLC22A8, DDT, CEP350, MUC6, METTL27, MAFG, CHRM1, KIAA1217, MRFAP1, TMEM270, OAT
